Paper: PMC11290304
Gene lists read by software from the paper's tables and supplementary files (Rummagene). Names were converted to human gene symbols, whatever the organism studied; row order is not kept.

Column: 12967_2024_Article_5523.nxml-Table_4-mRNA
Genes (10): CDKN1B, FGF2, FOS, IGF1R, MAP2K1, MAP3K1, MAPK8, PTEN, RHOA, SMAD2
